Paper: PMC5370508 (part 1 of 4)
Source: Rummagene, which extracts columns of genes from supplementary tables. Genes are given as human symbols even where the study used another organism, and not in the table's order.

Column: jcav08p0646.nxml--Gene_Name
Caption: events present in the radioresistant cell models. We found 5989 CpG sites showing over **2**  Micorarray analysis of methylation profiles between TE-1 and TE-1/R cells (Top 20)TNRFAM69CH19FAM123CZNF516PIP5K1CNPAS2HNRNPA3LILRA5GRIK3ASPSCR1C18orf62ITGB5GPSM1RNF145WNT7ATSPAN1CAMTA2NOVA2HOXD11
Genes (18): RGS21, EPHA6, ZSWIM2, DOCK4, TNFSF15, TSBP1, NEB, NMU, VEGFC, NUBPL, ZIC3, CSTF2, ABCA1, B3GALT1, IRS4, BTNL2, CCSER1, CDS1

Column: jcav08p0646.nxml--Gene_Name_1
Genes (19): NOVA2, WNT7A, TNR, GRIK3, AMER3, RNF145, SMIM21, CAMTA2, HNRNPA3, ASPSCR1, LILRA5, TSPAN1, DIPK1C, PIP5K1C, GPSM1, ZNF516, ITGB5, HOXD11, NPAS2

Column: jcav08p0646s1.xls-diff-ILMN_GENE; jcav08p0646s1.xls-diff-TargetID
Caption: Supplementary Table 1. Micorarray analysis of gene expression changes between TE-1 and TE-1/R cells  Click here for additional data file
Genes (1586): ADAM32, BEND4, NFE2, PRG2, MVB12B, NLE1, PNCK, SDK1, PHF20L1, INTS6L, CAMKK2, FOXH1, LOXHD1, GPR19, HSPD1, KCNIP3, B3GNT4, MED16, DEFB1, OR4C12, GKN1, ABCA9, NPR1, TMEM121B, TUBB1, KCNA1, EBF2, FIGN, BPTF, ARHGAP22, BNIP3L, SCLT1, ZNF493, TRAPPC9, EIF5, HAO1, FGF23, GCH1, SZT2, GSTA2, ICE1, CDK12, RAB11FIP1, CD7, KCNS1, CNTLN, SLC30A5, CNRIP1, FBXO38, AKAP11, SHOX2, MS4A3, CD19, HRH1, DEFB103B, NFIC, IFRD1, AIF1, SNAPC1, LGR5, LIMD2, NTN4, SMPD2, THAP4, TBX19, EVC, PEX11G, EPM2A, PDCD10, CMTM3, MROH1, RAPSN, E2F6, OR52A5, FOXE1, NUDT6, ZNF134, NR2E1, ZNF513, BCL2L15, ZNF695, ELAC1, ZBBX, ASPHD1, ARMC5, PLCE1, SYN2, ZNF717, ST6GALNAC3, FGF1, B3GLCT, NR1H4, CRMP1, FOXL2, CRACD, RBMY1J, CALML5, CARD9, DNAJB5, RBM4, EDAR, SCGB3A2, LYL1, LSP1, PCBP4, FSBP, TPR, IL17RE, SP110, BRCA1, ETV3, F8A2, ZNF564, CST7, FSD1L, GPATCH1, SLC7A11, PPARA, STX17, KLHL11, GPR37L1, PKD1L1, SMAP2, RTEL1, GALNT10, RDM1, ICE2, MAP2K7, SPANXA2, HSD11B1L, HTR3C, GEM, SH3BGR, TAB2, KRT76, FRYL, ATAD3B, POU3F2, CD14, CTAG1A, OR52I1, HORMAD1, NALCN, TRIM16, OR52W1, FBN1, OR7G3, AFMID, TCEANC, CXCL6, LILRA5, EPB41, RTP2, CXCL8, HAPLN2, SMN1, DCN, KRTAP24-1, UBXN11, XPNPEP2, USP20, NCBP2, STK16, NRP1, KCNG2, SOCS2, HLA-C, MCRIP1, CLUL1, C4BPA, CCDC42, GPRASP1, AMBRA1, MAGEC1, LRRN2, DHX40, MYL1, ZNF551, TGFA, VPS8, SLCO1B3, IKZF2, LDHC, KREMEN1, PRLR, NRG3, RNF146, LARP1B, CHRNE, RIMS4, FGF12, RXRG, OPRM1, EDA2R, UNG, ATP2B1, SENP7, STX11, USP2, CSAG3, SLC14A1, ARMC9, CRYBA1, BICD1, CACNG1, APAF1, CLDN14, TMEM200C, DEAF1, NFATC2IP, MED13L, TMEFF1, BMP2K, GPR146, HSF4, STRA6, CCL3L1, ERBIN, FGF2, KRTAP10-4, SCAND3, LARGE1, KRTAP9-4, TIE1, PTGS1, GLI4, TNS2, TIRAP, BAHCC1, LEPR, PRR20D, EXOC6, SMTNL1, VGLL1, ITGA11, ABR, HMOX2, CREB3L4, RIOX2, INPP5J, CPLX2, NAMPT, ZNF414, IL17A, CDC42EP1, SLC1A7, CNNM2, STMN3, RAMP3, THRA, P2RY2, ADGRG4, POLR2E, TRIML2, PPFIBP1, CSMD1, RGS21, EDNRA, ATF4, CYB561, JPH4, CTSF, OR6K6, SLC24A4, PHACTR3, SPEG, OLFM1, ALDH1L1, H2BC15, PI4K2B, SYNRG, CENPO, ZNF561, DENND2B, KIF16B, DNAJC6, RNASE4, NT5DC1, HOXD3, DNAH3, KLC2, TLE2, TMEM63C, STAR, ZFP64, AREL1, UST, SPINK1, SLC25A42, CAB39L, CXCL10, TSLP, PIP5K1A, SULF2, MAGEA9B, RYR1, FBXO3, DNER, MUC12, DIP2A, ZNF32, RIBC2, GCOM1, CREBL2, PI4KA, AKR1A1, KIR3DL1, TMSB4X, SRD5A3, EDNRB, LILRB2, OPN5, KPNA7, TM9SF1, SORBS2, TRIM2, OR2T33, SPRR2D, ANO9, SS18, ANKHD1, PRAMEF17, RASEF, SULT2A1, HYLS1, CHKB, PNKD, OR2A14, ANKRD29, ICA1, AKR1B15, KCNJ2, UBE2G2, GPHN, BCL6B, ARHGAP30, UBE2V1, PCDHA1, FLRT3, LYPD1, GALNT9, TPK1, ZNF230, GIGYF1, ICAM5, TAF1C, ARHGAP11A, INA, WASF1, ZNF418, USF2, IL5, NBPF1, GUCY1A2, AGO3, LAMP3, DSC3, DUSP6, RP1L1, TAF5L, TGFB1I1, SERINC4, CNOT4, PDE7B, CEMP1, ZFP82, IL21R, PTPRE, NKD2, DMXL1, NPNT, MLH3, SLC25A45, HNRNPUL1, SIRT6, CCNDBP1, UGT1A10, NLRC5, MSL3, PM20D1, SCX, ANKZF1, MRAP2, DNAAF4, OR51B5, SDHAF1, PLEK, EML5, TMEM128, IRF7, BCL11A, MBLAC2, RCC1L, PDZRN3, BEND3, ARPP21, PAK4, TTLL1, WWP2, SOWAHD, PICK1, CDC42, CTH, ADAMTS4, KCNJ13, IL17RC, SLC25A26, MSS51, KIR2DS5, LPAR3, SHC2, DRC7, CPT1B, PRCD, MAFF, MMP23B, DIPK1A, ZMYM2, ABL1, RAB18, ADAMTS7, EED, CIITA, CDK10, PCNX2, MRTFA, GPBAR1, KHK, CSF1R, ARMCX6, CLCNKA, FBLN5, DNAJC18, UCN, RALGAPA2, PRR15, ARL15, UNKL, RECQL5, A4GALT, RGS17, CUZD1, NSG2, PRODH, CACNG6, SAMD7, HLA-B, TP53I11, ATP6V0C, REL, ZNF250, ATAD2B, VN1R2, CA11, CST9, OR5P3, ANGPTL4, IFIT5, BTN3A3, SPIN2B, PAICS, NCKIPSD, PROS1, TMEM25, CPN2, OPRPN, DNASE1L1, GNG7, CAPN3, FZD5, ANO2, ADAMTS15, CSHL1, TEKT4, PCOLCE, USH1C, COL11A2, SUMO4, TSPAN18, RGS11, TMEM151A, NBEAL1, FRMD3, NPEPPS, HMGA1, LCT, PYCR3, IRAK1BP1, PORCN, SERTAD4, AMH, CELA2A, HOXA2, MFGE8, GPR156, RUNX2, KSR2, CASKIN2, HOXA1, CCNG2, APLF, MFAP5, NRIP1, MARK4, CXCL17, P2RX6, SLC45A4, SLC67A2, RGPD5, METTL4, RNF182, PDE6C, MAN1A2, MCFD2, SMR3B, DRGX, CACHD1, PKDCC, ZNF697, RNF150, SLC49A3, TRIM55, TRPV1, PCDHAC2, PPP2R3A, DOK1, STOX1, HOXA10, RALGPS1, SLC6A16, NRK, MAGEA6, PTP4A3, LYPD2, KCNIP4, CD74, IFFO2, HVCN1, RGR, CAMSAP3, ZBTB32, ADAM2, SERPINB8, HEXIM1, DOP1A, MYOM1, PXYLP1, KLK1, PAIP2, MAPK4, ANO7, TEDDM1, TEX11, ERI3, LAMC3, IQSEC3, AGAP3, FBXL17, CPSF4L, KRT15, NTN3, METRNL, CKMT1A, PRAMEF7, MBNL3, SFI1, CCDC144A, MINDY2, OR52N2, IL24, FZD1, PID1, NYAP2, NOS1AP, PMS2, HLA-DMA, PCBD2, TASP1, STX7, BBS5, ANAPC2, ROCK1, SENP3, GIT2, UBN1, BRWD1, INHBB, PFKFB2, NUTM2F, CHRFAM7A, RGL3, RTL4, RNF138, SPTBN4, RCAN3, RNF135, TMEM255B, CCDC107, TBCCD1, ZBTB16, TMPRSS13, SPRN, PAPLN, TMEM182, RHBDD1, SPG7, AGT, MANEA, CTRB2, PRSS8, TUBB2B, GNB5, ATG4D, NMT2, PTPN20, FZD7, GCDH, GTF2IRD1, QPRT, BGLAP, ADRA1B, BCAM, NAA40, CD8A, OR10G3, NBPF9, ABCC1, FBXO32, EFR3B, SLC23A1, MKRN3, CD180, LPA, IRS4, LCA5L, SOCS5, VAC14, SCRIB, GAGE1, MAP4K4, SCYL3, LAMA1, RND2, LBH, MAPKBP1, EPHA6, PSD4, RFK, CNIH2, SDR42E1, CTBP1, IFNLR1, CRB1, OR1K1, RSPH4A, RGPD8, SARM1, SLC35H1, NALF2, ANKRD11, DCUN1D2, PLPP4, TOM1, PCDHGC3, ZNF565, PPHLN1, PTPRR, MLKL, CARD14, PRB3, EN1, ATP6V1B1, GAP43, ITPRIPL1, PRSS53, DNAH17, SLC66A1, SPOPL, TSPYL6, RAPH1, ARRDC5, OR2A1, ANKEF1, UHRF1, RCC1, ATXN10, GRIK2, PRM3, SH3RF3, DHX34, CSGALNACT2, GUCA1A, ACSS2, SLC12A6, GPRIN1, BDH1, OR8I2, SOX21, JMJD7, KCNQ2, DKK3, DHX9, ZNF639, CNR1, EPB41L5, CAMK2D, ANXA9, ATR, FBXO17, IL15RA, ZNG1F, MIA2, KRR1, JRK, WTAP, TM4SF4, PSMB8, FSTL4, NEFH, BRINP3, AQP11, HOXB8, TTC39B, SGSM1, DENND2C, TGM5, CRYBG2, CETN1, PCDH10, SREK1IP1, CTNND1, ATP6V0A4, RNPC3, ACOT11, VIT, TREX1, PSG4, STXBP6, FANCA, CKMT1B, PTPRT, MRPL27, DGKB, DUSP15, CAPRIN2, SELENOP, ANKRD36B, CLDN19, TXNRD2, APOBEC3G, PTPRS, TYSND1, ANK1, CRYGB, CASP1, MAP2K3, ZNF563, KBTBD11, PLVAP, CMPK2, DPP4, UNC5B, FMO4, SPINK9, CDV3, F7, IL6ST, HMX2, TRIM35, MASP2, MIA, GRB14, DKK2, MINAR1, CD99, GSTZ1, SLC9C1, FCF1, ALPK1, NIPAL1, DSC2, CCDC117, SNX32, SSTR1, LENG8, IGSF11, RGS12, SP140L, SCN7A, SLC7A4, CRCT1, PBLD, GJC3, DYRK3, WDFY4, PRAP1, JAML, PTPRJ, SEC14L3, TGM6, CAMK1G, OR1J1, SOX12, FARP1, CD83, ACVR1B, H2BW2, PDE3B, TAAR2, VAX2, ZNF474, PNPLA4, IFI44, MYO19, ARHGDIB, RFC3, ELF2, DNAJB14, HSD11B2, TRAPPC10, PROC, CISH, SPAG1, EXOSC1, C5, WDR33, INSM1, NMI, RUNX1T1, RFPL1, WWOX, ABCG1, KRT83, SGMS1, UBE2K, CXCL5, UNC93B1, ESS2, ABCC11, TESMIN, PLGLB2, ARHGAP28, DNAJC5G, TACR3, FSCN3, CEP170B, FSD1, TPTE2, RGS22, ROBO3, EVI2A, TNP1, SEMA6B, CASP7, OTUD1, SOCS1, FAR2, CIMAP1B, ZFR2, CHRNB4, NBPF8, SP8, RGN, XYLT1, FGFBP3, NPTX1, PSKH1, OLFML1, LCN1, AFG2A, GABPA, ALKBH1, POLR3G, ART4, GSN, FAIM, RAB37, PDLIM3, VEGFC, N4BP2, NAIF1, BCL2L11, CRISPLD1, TM4SF19, FKBP2, ZDHHC11, NUDT4, FNTA, PPP2R3B, GAS2L1, TNFRSF4, OR4L1, PDE7A, ERLIN2, PPP2R2C, ANKRD13D, PLAAT2, FGL2, RTN3, PTPN13, ABCA8, CCDC85A, ARSD, SRI, SSH1, SECTM1, FOXN3, SOX30, ABHD11, EME2, FRAS1, KRT33A, CLN8, GRIPAP1, PRKCD, ANKLE2, HLA-DQB2, NETO1, GGACT, GAGE2C, AKTIP, UPP1, SLIT3, CCDC126, PGA3, KCTD11, LAMA3, P2RX1, NDUFV3, RNF125, PPID, CTHRC1, TRMT10B, KDR, SOCS6, SAMD11, AKT1, DOK7, SPATA7, DLX1, PTPA, PAX7, HEPHL1, PRKACG, OR3A1, PLEKHG5, ARMCX3, VASH1, DNAJB2, KCNH3, KLRG2, HYDIN, N4BP2L2, GJC2, SORD, ARF6, GTSF1, PPP6R2, CFB, UCP3, BUB3, HNF4A, VPS13A, KCNK6, PANK3, COLEC11, FLRT2, PPP1R2B, MYT1L, ADGRB1, DAZAP1, ZNF688, KBTBD3, TIMM13, CPPED1, SETD5, KIF4B, RPTOR, ZNF611, RAD52, KANK3, PARP10, ACAD10, KCMF1, SCIN, WDR87, CROCC, GREB1L, FMN2, IL1RAP, KYNU, IMPG2, HBB, MPPE1, CLDN9, NR1I2, TUBA3D, WFDC12, DGCR6, DUX4, ZNG1A, CDK11A, MEOX1, COX16, ATP2A1, POLH, IRAG2, GPR101, GOLGA6B, ALG9, CEP126, SERPINI1, TFR2, USP12, GAREM2, PHOSPHO1, SYTL2, GALC, ZNF784, CAPS, TRIML1, APBB1IP, FUZ, SLC5A3, ALOX5AP, PALMD, VSX2, FAM187B, CSDC2, ETNK1, PLEC, TGFB2, ATP11B, IFI27, HERC3, CYTIP, SENP1, ZNF205, CGN, PCYT1B, TNRC6C, ZNF8, CLCA1, LINGO1, TLR5, SPATA3, KIF26B, WFDC10B, COX7B2, FHL1, TOLLIP, ILDR1, TDRKH, AKT1S1, MAPK14, FGF13, PPP2R2B, ADGRG2, IER2, TFPI2, DNAAF19, REV3L, EMX2, ATXN2L, IFITM1, ADCY10, RAB27B, ADAM22, RREB1, ASAH2B, SMPDL3A, BRD10, RABIF, NEXN, ADAMTSL1, ZNF682, OR4F15, PDLIM7, UXS1, CLSTN2, DDIT4L, PAK6, BLTP3B, FOXN4, IFNE, HAL, ZNF555, ZDHHC2, NAA11, DDX25, PAQR6, RPRML, SLC6A9, PKP3, BAZ1B, SMARCA1, LRRC37B, RNF215, FBXW8, LRRC37A2, RAET1E, BCORL1, SEMA3A, MTG2, TESC, HOXC6, DNAJC5B, CEBPA, RASSF6, SPON1, PCDH9, DPH2, GTF2A1, BRD4, CCR6, H1-7, RASIP1, GJA5, LOX, EZH1, ADAP2, HEATR3, CARD16, MEPE, SMG6, STXBP1, CX3CR1, PSORS1C2, MAPK8IP2, EPS8L2, ZNF333, SIRPA, NUF2, LRP4, ADAM12, ZMYND12, SPIN2A, LEFTY2, AMIGO1, OASL, KIAA0232, SH3BGRL2, STIM2, DEFB116, RASGEF1B, PAEP, C1QTNF3, SYNGR3, COL6A3, FGR, TMEM53, PIP4K2A, GLIS3, TEK, SLC25A32, SPTLC2, IGSF9B, KRABD3, OR2AG1, TNN, MYH14, POLDIP3, SALL2, WDR72, SLC35G6, CRLF2, ASB16, MSRB3, CEACAM21, ITPKB, SOX17, KIR2DL1, NFIL3, GAB1, NSL1, TELO2, CEP83, GPRC5B, RAP1A, RNASE13, PTPN6, TMEM18, AGPAT3, PKP4, CLN5, CCL11, ANO4, ABCC6, ATP6V1C1, OR4C3, INHBE, SLC35D1, MRGPRD, PHETA2, TOM1L2, HLA-F, GLT6D1, VCX3B, EXOC8, MRE11, UBR1, MYPN, AGL, LDLRAD3, APLN, POLD3, NECTIN1, SORCS1, PTPRH, ABHD13, RARA, SEMA4A, FADS2, TLN2, FAM131C, SPATC1, CHAT, ZNF827, SLC22A3, ADAM10, USF3, MDFIC, TAGLN3, AGTR1, FNIP2, PEMT, SLC34A2, KRTAP5-9, MAP2, PHKB, WASF3, MTMR2, CES4A, COL9A3, ZMYM3, IFNL2, PSMB9, SMPD4, USP33, HMGA2, CDK18, LSM11, ACBD5, LHX6, NCR2, CCDC88C, TAP2, ZNF69, KCNN3, DOCK3, PLEKHJ1, SLC7A7, YBX2, ANGPTL2, ZNF28, SFTPB, ADAMTS6, MATN2, ODAD3, WDR49, SNRNP200, MPDZ, SOX8, DTNBP1, TGS1, PAPSS2, APOBEC3D, TNNT2, KCNS3, CCDC116, CNTNAP5, NLRP12, ASIC3, HIPK2, SUPT3H, TMTC4, GPD2, UBL7, TPBG, BRMS1L, ELN, IFIT3, MPPED1, TMEM207, NIN, MCM8, GDPD4, APOL2, L3MBTL3, GSDMA, NFATC1, VIPR1, IL17C, ATG2B, MFAP4, CASP6, SHISA4, KLC4, SLC26A8, TRIM39, CASP2, FXYD2, GRIK3, HTRA4, ORC4, GPR143, TCF20, SFRP4, SMARCD3, INSC, ST3GAL3, FEV, MAP1A, TMEM192, CBX2, GBA3, CDON, CSMD2, TAFA3, AMDHD1, INSL4, FARP2, HAP1, PLXNA2, MSI2, WDFY3, NIPAL2, CCNP, KIF6, NECTIN2, MCM7, ARSB, CAMK1D, ARHGEF10L, SLC28A1, PTPRU, IGFBP3, PRSS36, DUSP26, PLEKHG1, HIRA, HSFY2, ARFGEF3, ERCC4, GAS6, CORO6, LRP1, RGPD1, AHNAK, CPEB1, BMP2, ZNF98, LRRN1, PCSK5, RAD51, SOCS7, ARSA, PCDHGB6, LAMTOR3, MINDY1, TNFRSF11B, ACSM2B, CD80, MYL3, COL18A1, SHISA2, GPM6A, NXPH4, SH3BP5, LGALS3BP, HCRTR1, FPGS, CCL28, ITIH6, FER1L5, LMCD1, STXBP5L, MGP, BMP1, ZNF470, NEK11, WDR5, KLF3, PHF21B, DTWD1, SELENOT, GABBR1, TLX3, KCNK7, ATP10A, CGB2, FBXO41, SYN1, ATF7IP, ITPR1, OTUD7B, PIGP, CD84, ZNF675, CTAG2, SORL1, MFAP2, CC2D1B, CDC14A, TSC22D1, SP5, ZNF100, CRISPLD2, LGALS8, PPIL2, PDE6A, ASB7, SGCB, ITGA9, COLQ, DAG1, KMT2E, SPOCD1, SERPINA10, MOB3B, PHF11, GRIP1, SLC27A4, NBPF12, CCT6B, MAL, LRRC39, SORCS3, KDM2B, GUCA2A, HSPBP1, PLA2G6, CCNT2, AGAP4, WFDC3, HECW1, ALDH4A1, LTF, GPM6B, CPAMD8, ASB9, FOXO6, SELE, EIF2B4, PWWP2B, IL2RA, DOP1B, VAV1, TRIM13, HOOK3, CA9, MYCBP, GRK6, ENPEP, MSL2, SGPP2, ECM1, GAL3ST1, ZNF521, CNOT1, CLTRN, ZDHHC20, THTPA, MAP3K3, PTK2B, PHLDA1, WSB1, MAFG, ADIPOQ, SORBS1, CD59, OR4M2, GYG2, UBE2Z, ILDR2, GCA, GPR176, GNAO1, GLB1L, CGA, SNAP25, SRA1, CDK16, VCX3A, TRAPPC6A, MMUT, TAB3, MMD, E2F8, ROPN1L, OR2T35, SLCO1C1, UGT8, PTH2, RAMP2, MAGEA3, HEYL, CD1A, RBM3, CLASRP, PRKD2, EPS8, EDEM3, OR10J1, GDNF, POSTN, ULBP1, RASSF9, AMPH, RPRM, COQ4, MOCS1, RETREG3, TRIM7, GPR179, RFX2, MORC4, PDZD11, NR3C2, TRIM54, PLXNB3, PDZD4, MPZL2, TCF7, LDB1, AHCTF1, FAM184A, SPDYE1, ARHGEF7, C1D, CCDC28B, FAM167B, C3, ZNF324B, GALNT16, PCDHGA1, AMN1, ARHGAP12, INPP4B, LNP1, MAP1LC3A, CSTF1, CAMK2N1, KCNH5, PPARD, PYCR1, HMGXB4, ABCA4, GALNT4, DNAJC10, INHBA, ACTC1, AKR1B10, ZKSCAN5, RMDN1, RASA1, EPG5, HTR3A, EDA, ZG16, SCN2B, LENG1, ADD3, KANK4, MUC2, USP16, CD33, MYEOV, CHRM2, UNC13B, L1CAM, NUDT13, SLC26A1, PHF12, HSPA13, SLC6A12, CEPT1, PRRT3, CENPC, PHEX, DLX2, LDAF1, CERK, TXNDC16, AASS, ZNF527

Column: jcav08p0646s1.xls-diff-SYMBOL
Caption: Supplementary Table 1. Micorarray analysis of gene expression changes between TE-1 and TE-1/R cells  Click here for additional data file
Genes (1682): CEPT1, NFIC, SYN1, ANKRD11, SDR42E1, RTN3, PHLDA1, PHF21B, CASP7, PIEZO2, TGFB1I1, EDA, KLRG2, ZNF205, HSPA13, GLIS3, TXNRD2, MAGEC1, PEX11G, SPON1, LARGE1, WDPCP, DNAAF19, SP140L, TMEM25, PTPRH, RPRML, ATF7IP, CSF1R, TAF1C, PPP2R2C, ASB7, PHETA2, SYTL2, P2RX6, RASSF9, CHRM2, SMPD2, PPHLN1, CXCL8, INSC, CNRIP1, DIPK1A, CIITA, IRF7, CHRNE, ADAM32, SELENOT, CCDC116, FMN2, MAGEA3, GRK6, OR4F15, EMX2, OPRPN, PDE7A, CASP1, MGP, DRC7, SENP3, ATAD2B, PSKH1, TMTC4, ATAD3B, OR52I1, PHACTR3, BCL11A, NYAP2, N4BP2L2, LENG1, RCC1, GDPGP1, GYG2, NAA40, ABCC1, MKRN3, RTL4, AGL, SCAND3, SHISA2, CNIH2, ADRA1B, HSPBP1, RBMY1J, PLA2G6, OR10G3, MEPE, PRODH, NMI, RXRG, CCNG2, PDCD10, LPAR3, TOLLIP, TDRKH, HAP1, HMGA1, SMARCD3, HOXD3, PCDH9, SEC14L3, NAA11, NEFH, KCNJ13, AKT1, SELE, GJC3, ASAH2B, INHBB, ZNF493, YBX2, ITPR1, ELF2, CFAP206, DNHD1, PSD4, LRRC37B, NCR2, SPANXA2, PAK4, PERM1, KIR2DL1, PLVAP, LAMC3, SPTLC3, DNAJB14, CERK, SLC25A42, ZDHHC2, SLC1A7, COQ4, INHBE, CTHRC1, DOCK3, ANO7, PPIL2, ITPKB, SLC67A2, ARMCX3, COX7B2, CC2D1B, TGM6, HORMAD1, C1orf162, GAB1, TLE2, THRA, SARM1, ARMC5, KHK, MYL3, HOXA10, PAICS, PLXNB3, TAF5L, SH3RF3, EVC, LRIF1, SOX21, ARHGEF39, SLC27A4, LOX, UGT8, SMIM3, DNAJC10, ANKRD36B, CA11, GNB5, CAMK1G, BTN3A3, FAM241A, PLEK, POLDIP3, RYR1, LPA, BEND3, CISH, SELENOP, SPAG1, RAB37, LEFTY2, SDHAF1, ABHD11, ARF6, FOXN3, RREB1, ADGRB1, ACTL10, SRI, MROH6, CSHL1, DUSP15, ARHGEF7, SENP7, LDLRAD3, MUC12, PTPRR, ASB16, CENPC, ST6GALNAC3, SLC26A1, RALGPS1, FUZ, CLUL1, SLC24A4, TEDDM1, KCNA1, CIMAP1B, ZNF414, ZNF134, FADS2, RBM3, PDE6C, DLX1, NFE2, PIERCE2, DPP4, TRIM55, TBCCD1, ANK1, SENP1, C11orf58, SHISA4, PRAMEF17, FBN1, SOCS5, DENND2C, ZNF100, BRINP3, JHY, PORCN, HIRA, KCNH5, PRSS8, TRIM35, NLRP12, WFDC3, CD83, CMTM3, LARP1B, AGO3, ORC4, BCORL1, ERBIN, DUX4, MYOM1, MLKL, RECQL5, TPTE2, PDE7B, PRAP1, MPDZ, LCOR, PPARD, SLC30A5, CBX2, MRGPRD, CASKIN2, TXNDC16, RCC1L, GAP43, REDIC1, ZNF675, APBB1IP, STXBP1, SCIMP, RGL3, KCMF1, PTGS1, TIE1, RFX2, PSMB8, DUSP6, PCBP4, DNASE1L1, SRD5A3, SCX, PMS2, CHRFAM7A, PAK6, PDLIM3, CCDC171, TGS1, TREX1, CD33, BCL2L15, TMEM53, EPB41, CXCL5, SSH1, GAL3ST1, STX7, DLX2, SPOCD1, PDE6A, PCYT1B, ANKRD29, VASH1, C10orf53, LGR5, ELAC1, ARSA, FGF12, KIF6, KIF4B, SIRPA, FAXDC2, MAPKBP1, CRYGB, LSP1, ABCG1, KCNQ2, SNX32, DRGX, CCL28, PROSER1, PTK2B, PCSK5, RNLS, SOX8, CGA, CFAP96, NLRC5, KCNIP3, NECTIN2, ZNF418, RAP1A, EVI2A, PIP4K2A, ABHD13, DZANK1, SPOPL, GJA5, ZDHHC11, KCNN3, VSX2, LRP4, PXDC1, POU3F2, DAG1, AMH, SPIN2B, PRSS36, THTPA, FLRT3, MAP1LC3A, FGF13, CTAG2, HSD11B1L, MEOX1, FEV, ELN, ANKLE2, HMOX2, OASL, ADAM22, PRR15, NEXN, PI4K2B, IGFBP3, TRIML1, ATP2A1, INTS14, IL17RE, PSORS1C2, SPTBN4, IFI27, SWT1, TIMM13, KRABD3, CNOT4, ART4, MRPL27, ATP6V1B1, CRYBA1, COL11A2, PYCR1, ZNF639, RIMS4, MAFG, POLH, CCR6, MFAP4, NBPF12, VAV1, CLTRN, L3MBTL3, TCAIM, ADGRG2, KRT76, KCNS3, VEGFC, KLF3, IL17RC, SORL1, FAM131C, MSS51, HTR3C, TNN, ADAMTS15, GGACT, SEMA3A, EDEM3, TUBB1, METTL4, TOM1L2, PDLIM7, ZNF697, NUDT4, INSL4, WFDC10B, ICE2, IFNE, P2RY2, CCDC107, UNKL, CCDC85A, RPP25L, IFIT3, EPB41L5, SLC35H1, SGMS1, CRB1, FBXO3, HEYL, BRD10, NCBP2, SLC5A3, NAMPT, CLASRP, GPR37L1, PRRT3, DKK2, GPRASP1, JRK, SPG7, OR4M2, STOX1, RGCC, IFFO2, TMEM207, CARD16, WFDC12, GCA, LOXHD1, ANKHD1, IL24, SNAPC1, TM4SF4, MOCS1, SP5, CACNG1, NRP1, USF2, FBXL17, SMN1, LBH, ZMYM2, ERCC4, STX17, TGFB2, STIM2, OR2A1, UBXN11, CTAG1A, ZNF682, ZNF564, RBM4, METRNL, TRIM16, RASSF6, SAMD7, APLN, MIA2, ARHGAP11A, DAZAP1, SLC35G6, AREL1, PPP6R2, KRT33A, NIPAL2, ATF4, OR52N2, IGSF11, RARA, GTF2A1, TM4SF19, CIMIP4, UHRF1, CGB2, POLR3G, RNF135, CFAP47, RGS22, TNNT2, GCDH, IER2, TSLP, TMEM52B, DOP1B, PRAMEF7, PAIP2, TMEM128, VIT, ABCA8, SEMA4A, PDZD11, CTBP1, RUNX1T1, IFITM1, PRM3, IFNL2, AQP11, CD99, EED, PCDHGA1, MAN1A2, MPPE1, ERLIN2, NBPF1, RAB18, TMSB4X, ZNF69, TOM1, PANK3, AKTIP, STXBP5L, TNFRSF11B, PHEX, PROS1, LCA5L, ARHGAP22, LDB1, PHF11, EPM2A, PCDHGC3, LRRC39, RGPD8, FAM222A, RGS21, INPP5J, USF3, DDX25, SLC12A6, KDR, B3GNT4, ECM1, AGT, GPRIN1, MATN2, HLA-DQB2, NBPF8, GIGYF1, TAFA3, NLE1, SHOX2, SERPINA10, ARSD, CSAG3, ZNF513, EDAR, OR10J1, RCAN3, WDFY4, CCDC184, GLT6D1, TCF20, TEPSIN, ALKBH1, HOXB8, ANXA9, ANGPTL4, CARD14, TFPI2, RGPD1, ATG4D, RGS11, PPP2R2B, IQSEC3, FOXH1, UGT1A10, TNP1, FBXO41, CKMT1B, OR52W1, CTRB2, CRISPLD2, NEK11, HVCN1, TCTN3, ULBP1, SOCS7, FRAS1, MFAP5, NTN4, CEMP1, BGLAP, PM20D1, CLDN9, SFTPB, MBNL3, COL9A3, E2F6, SPEG, DOK7, RDM1, CEP170B, OR4C3, WASF1, CDON, FANCA, GPR146, MTCL2, SYN2, RAPSN, JPH4, GPBAR1, ANO4, NFIL3, SOX30, HEXIM1, DEFB103B, PKP4, WSB1, BBS5, ZMYM3, DGCR6, PPID, PALMD, DIP2A, OR51B5, CDK12, ACAD10, FZD5, MPPED1, SLC45A4, VAC14, HTRA4, CTH, ADAM2, NFATC2IP, TMEM200C, DNER, PCOLCE, INPP4B, ARHGAP30, SGSM1, PLXNA2, CDK18, ITIH6, RAET1E, KBTBD11, CAMKK2, PTPN20, SLC6A16, CDK11A, GPHN, RNASE13, HIPK2, SLC25A45, DNAJB2, MYH14, MSRB3, XYLT1, E2F8, CPT1B, PLEKHG5, UBN1, RAPH1, ACTC1, IKZF2, GPR156, PCNX2, HSF4, SYNGR3, LILRA5, RGN, C17orf78, OR5P3, DOP1A, PKP3, KLK1, PIP5K1A, FOXO6, LCT, CHRNB4, FSD1L, SOCS6, DNAH17, TM9SF1, SMTNL1, CRMP1, ARHGDIB, PLPP4, TMEM121B, BRCA1, GKN1, PTPN6, SCN2B, RIBC2, FAM184A, FLRT2, RNF138, PLGLB2, SAMD11, GAGE2C, PHF20L1, TRIM39, UST, NPEPPS, SORCS1, DNAAF9, FSBP, CEACAM21, CFAP126, CX3CR1, NALCN, ZNF324B, DSC3, OR3A1, CCNP, RAD51, LCN1, VAX2, PICK1, TGM5, FAM227B, IFNLR1, RGS12, HYLS1, ZNF98, CETN1, PKD1L1, ANKZF1, ST3GAL3, FPGS, PPP1R2B, USH1C, GPRC5B, DEFB116, AMPH, MTMR2, KIF26B, COLQ, SORBS1, COL6A3, LGALS3BP, INA, CD19, CPAMD8, PRKACG, BCL2L11, PFKFB2, ICA1, CD7, CCNT2, POLR2E, WDR72, UNG, ZNF8, VCX3A, RNF125, C9orf57, MMD, FBXO38, AMN1, CAMK2N1, MAFF, PCDHA1, ACSS2, BUB3, TCF7, ARHGAP28, TIRAP, SPRR2D, CCDC177, NR1H4, SLC34A2, PTPRU, RFC3, GUCA2A, CLSTN2, UXS1, SPINK1, FIGN, GSTZ1, ETV3, EML5, CST7, PRSS53, SMPD4, ZNF28, SUMO4, GET4, GDNF, KANK3, DNAAF4, ATXN2L, MAL, ZBTB32, C4BPA, OR2T33, ERI3, PLEKHG1, USP33, TCEANC, MVB12B, SCYL3, ROPN1L, LDAF1, MBLAC2, SPATC1L, HOXA1, MLH3, GPD2, CALML5, GDPD4, ATP6V1C1, PLEC, KRTAP10-4, BMP1, FCF1, SP110, FGF2, IFIT5, EIF5, PPFIBP1, CAPS, CCDC117, FZD1, LRRN2, CXCL17, WASF3, TEK, SNAP25, SRA1, OR6K6, TSC22D1, MMUT, CT55, CCDC42, MAP1A, C14orf132, TNS2, TRMT10B, PI4KA, NETO1, IRAK1BP1, CKMT1A, OR52A5, NBEAL1, RHBDD1, SLC25A47, PKDCC, CFAP74, COL18A1, PPP2R3A, BNIP3L, AASS, SUPT3H, FNIP2, CGN, APOL2, VGLL1, ASIC3, GAS2L1, DENND2B, DOK1, CCT6B, FSTL4, ICAM5, NUTM2F, USP2, NTN3, MINAR1, PHKB, SPINK9, COLEC11, SUGCT, ZFR2, SETD5, WTAP, HOXC6, APOBEC3G, SOCS2, AIF1, GPM6A, DPH2, HRH1, UNC13B, MIA, CSTF1, GAGE1, MASP2, QPRT, ATP2B1, CD180, TRIML2, ABCC11, ZNF555, BPTF, TMPRSS13, TLN2, ATAT1, PWWP2B, EMSY, CREBL2, TESMIN, GPR176, FBXO32, PTH2, RASGEF1B, FSCN3, PTPRE, SCLT1, KIR3DL1, KDM2B, GRIP1, ATP10A, SLC7A11, KMT2E, ZNF32, NR1I2, DUSP26, CDC42, ZNF827, HAPLN2, DSC2, OR4L1, IFRD1, SLCO1B3, CPSF4L, PHF12, GPM6B, SH3BGR, ESS2, FAM167B, ASPHD1, PSG4, CCDC144A, ACVR1B, CAPN3, MCM8, RNF146, IL5, H2BC15, BPIFA2, WDR49, NCKIPSD, ZNF521, FER1L5, ATXN10, ARL15, SLC23A1, TRAPPC6A, ZDHHC20, KCNIP4, L1CAM, GPR143, ALOX5AP, HOOK3, ASB9, GBA3, ANO2, KLHL11, HERC3, FSD1, REL, TMEFF1, TERB2, CD59, LTF, PAX7, TMEM63C, GAS6, BDH1, SLC6A12, LIMD2, N4BP2, C1D, CPPED1, RBBP8NL, UCN, NRG3, ZFP64, SULT2A1, STRA6, KCNG2, KRR1, ACOT11, LYL1, SLIT3, OLFM1, CELA2A, SERTAD4, SEMA6B, MSL3, KRT15, GALNT9, CYB561, LNP1, ADAMTS7, ANGPTL2, TCIM, OR1K1, C16orf54, EXOC6, AGAP4, KIR2DS5, OR4C12, AMBRA1, TAGLN3, DNAJB5, CAB39L, AGTR1, H1-7, NIN, CAMK2D, KYNU, EPS8, DRICH1, PARP10, CLN8, LYPD1, ADAM10, CREB3L4, WWP2, MMP23B, STPG2, TRIM7, C1orf54, PBLD, AMDHD1, KRTAP5-9, CAMSAP3, CD80, ZNF784, SLC49A3, SLC26A8, ITGA11, EDNRB, LAMA1, SLC25A32, PID1, MAP3K3, PHOSPHO1, CTNND1, ZKSCAN5, TLR5, ZNF611, EFR3B, MYO19, SLC14A1, CD8A, TSPAN18, RAMP2, ZBTB16, NMT2, AKR1A1, RMDN1, GTF2IRD1, FHL1, STXBP6, ANAPC2, SOX17, HTR3A, ARMC9, WDR5, TESC, GRIPAP1, LRRC37A2, CEBPA, BRD4, SPATA3, RP1L1, SLC7A7, ATP6V0C, PROC, IL21R, FNTA, CNTNAP5, EPS8L2, LYPD2, ZNF561, UBL7, ZNF230, GCH1, FRYL, GLI4, EBF2, SLCO1C1, MYT1L, ARRDC5, BBOF1, AKIRIN1, CNTLN, TEX11, ABR, CD14, SPTSSB, CASP2, EN1, TASP1, ZNF565, LRRN1, CACNG6, FGF23, TPBG, ABCC6, DGLUCY, PIGP, SPRN, DNAJC5B, SYNRG, SPATA7, IL15RA, KPNA7, CUZD1, HSD11B2, MAGEA9B, UBR1, AGPAT3, AFMID, SNRNP200, MED13L, RNF215, FBLN5, BRWD1, STAR, PDZRN3, CLDN19, GAREM2, WDR87, FARP2, IFI44, ZNG1F, NR2E1, KCNS1, IRS4, COX16, ZFP82, PRLR, POLD3, WWOX, AKR1B10, FRMD3, TFR2, ALG9, UNC5B, MFGE8, PRB3, GALNT10, IL17A, ZNF474, EPG5, MPZL2, CCL11, DIPK2A, HLA-F, BCAM, MAP4K4, HSFY2, NSG2, CPLANE2, ROBO3, GNG7, RGPD5, IMPG2, SFRP4, PGA3, XPNPEP2, MORC4, P2RX1, SMR3B, HECW1, PTPN13, TBX19, ADGRG4, TUBA3D, IGSF9B, SDK1, SGCB, FZD7, IRAG2, EXOSC1, INHBA, DNAJC18, SORD, POSTN, C3, MRTFA, ARHGAP12, PCBD2, ABCA9, DTNBP1, EZH1, AKR1B15, SFI1, MSI2, RNASE4, ZBBX, BLTP3B, CLCA1, RABIF, OTUD7B, DHX34, FOXE1, CCDC126, FOXL2, AFG2A, C14orf180, PRG2, EFCAB11, SIRT6, GREB1L, MAPK14, VN1R2, KCTD11, BAHCC1, TMEM266, ZNF470, LMCD1, CLN5, USP12, MAP2K3, ABCA4, ANKEF1, CCSAP, RFPL1, MARK4, ADD3, LRRC71, DTWD1, USP16, EPHA6, TNRC6C, HEATR3, BMP2, ARSB, PDE3B, TRAPPC9, ADAM12, HCRTR1, CDK10, C3orf22, LENG8, INSM1, MAGEA6, MINDY2, TGFA, EDA2R, AKT1S1, CNOT1, CHAT, TSPYL6, CACHD1, SS18, HBB, DNAJC5G, NXPH4, DNAJC6, FARP1, SH3BP5, ADAMTSL1, EME2, PSMB9, RNPC3, KCNH3, SCN7A, SULF2, LEPR, CAMK1D, CLDN14, ADIPOQ, DEPP1, KRTAP9-4, DHX40, CPN2, THAP4, RRM2, APOBEC3D, SLC28A1, PAPLN, NPTX1, TEKT4, VPS13A, SERPINI1, PNKD, KBTBD3, PCDHAC2, RNF182, NAIF1, PPP2R3B, CENPO, TPK1, SPEM2, SLC9C1, ANKRD13D, DEAF1, SP8, NDUFV3, ZNF688, SHC2, SMPDL3A, UPP1, VIPR1, CRLF2, PAQR6, RUNX2, INTS6L, CCDC88C, VCX3B, TRPV1, PAPSS2, RASA1, ALDH4A1, STK16, SECTM1, GRIK3, CNR1, MYCBP, MAPK4, MED16, SH3BGRL2, ARPP21, JAML, GPR179, IL17C, APAF1, CCL3L1, SERPINB8, PPARA, PAEP, PCDH10, DEFB1, RGR, CRCT1, AKAP11, MANEA, LAMP3, TRIM54, RAB27B, C1QTNF3, NUF2, ATG2B, ALDH1L1, CCDC28B, NR3C2, DMXL1, LRRC75A, HAO1, RSPH4A, RFK, GPR19, KCNK7, TPR, SLC66A1, ODAD3, KCNJ2, CSGALNACT2, ECRG4, CTSF, CARD9, FGR, ADAMTS4, ZG16, TAP2, UBE2V1, LHX6, PTPRT, HEPHL1, SSTR1, ZNF250, PLEKHJ1, CD1A, TMEM18, CDC14A, CXCL10, SALL2, TTC39B, EIF2B4, PEMT, HSPD1, MYEOV, CSMD1, AHCTF1, LSM11, MCFD2, FMO4, CEP83, MFAP2, NBPF9, HLA-B, GNAO1, H2BW2, NPR1, IL6ST, NOS1AP, ETNK1, RIOX2, SZT2, ZNF551, C12orf60, PTP4A3, CYTIP, AMIGO1, B3GLCT, NFATC1, CA9, GIT2, EXOC8, ARFGEF3, OR2AG1, CNNM2, OR1J1, SMG6, KSR2, ZNG1A, MS4A3, SOCS1, HMGA2, FAM187B, ZMYND12, OPRM1, CRACD, CAPRIN2, TYSND1, SCIN, NKD2, TACR3, HNRNPUL1, CPLX2, HNF4A, MTG2, PRKCD, LINGO1, AP1AR, SGPP2, F7, TMEM182, GABBR1, SCRIB, RPTOR, ADCY10, HMGXB4, SLC52A3, USP20, CRYBG2, ZNF563, ICE1, PRKD2, BAZ1B, ARHGEF10L, BCL6B, SLC7A4, SOWAHD, JMJD7, SLC35D1, MAP2, KRT83, SORCS3, APLF, GSDMA, TAB2, GSTA2, PLCE1, OR7G3, FGL2, REV3L, MAP2K7, GALNT4, GPATCH1, CFB, CD84, GLB1L, NRK, GEM, CDC42EP1, TMEM255B, PYCR3, GABPA, ATR, PXYLP1, OPN5, ABL1, MCM7, ILDR2, UCP3, F8A2, RPRM, TELO2, MSL2, TAB3, CD74, WDR33, LRP1, TAAR2, NSL1, SMARCA1, BMP2K, ITPRIPL1, CSMD2, BRMS1L, ZNF717, SORBS2, DGKB, KCNK6, OTUD1, HAL, AHNAK, UBE2Z, MUC2, PNPLA4, TMEM151A, TRIM2, CHKB, FAIM, OR8I2, BEND7, SMAP2, DDIT4L, CLCNKA, PNCK, GSN, LDHC, MAPK8IP2, MYL1, NUDT13, TRAPPC10, CMPK2, NIPAL1, IL1RAP, SPDYE1, CDK16, DYRK3, RETREG3, GTSF1, ARMCX6, LAMTOR3, SLC6A9, GOLGA6B, CORO6, CASP6, TLX3, MRE11, CDV3, RAD52, LRRC74A, CXCL6, ILDR1, IL2RA, ACBD5, DCUN1D2, IFTAP, DKK3, UBE2G2, HMX2, NECTIN1, RAB11FIP1, FAM204A, TNFRSF4, LILRB2, PCDHGB6, FAR2, TTLL1, KREMEN1, CEP126, CRISPLD1, NRIP1, ACSM2B, SPIN2A, C19orf38, RND2, GRB14, FGF1, MOB3B, PTPA, ALPK1, PRCD, SOX12, CROCC, SREK1IP1, HLA-DMA, ZNF333, UNC93B1, OR2A14, MROH1, MINDY1, HOXA2, SPTLC2, LGALS8, PRR20D, HLA-C, RAMP3, A4GALT, NT5DC1, PTPRJ, EDNRA, MDFIC, BRME1, C5, FOXN4, NALF2, STX11, ZNF527, GPR101, THEMIS2, RALGAPA2, CCNDBP1, RGS17, PLAAT2, SCGB3A2, FGFBP3, KRTAP24-1, ROCK1, BICD1, DCN, SPATC1, GRIK2, RTEL1, DHX9, FBXW8, GCOM1, ENPEP, DNAH3, FXYD2, TP53I11, KIF16B, GUCA1A, KIAA0232, GJC2, BEND4, FERRY3, C10orf88, ATP11B, RNF150, C19orf47, CST9, SERINC4, VPS8, TRIM13, NUDT6, ADAP2, MRAP2, B3GNT6, FBXO17, FKBP2, ATP6V0A4, CPEB1, NPNT, KLC2, MYPN, ADAMTS6, ANO9, MCRIP1, CES4A, OR2T35, GALNT16, LAMA3, RTP2, HID1, RASEF, SLC25A26, CSDC2, ZNF695, UBE2K, KANK4, TUBB2B, TMEM192, PDZD4, AGAP3, GUCY1A2, RASIP1, HYDIN, ITGA9, STMN3, GALC, KLC4, PTPRS, SLC22A3, OLFML1, WDFY3
